Paper: PMC11774822
Gene lists read by software from the paper's tables and supplementary files (Rummagene). Names were converted to human gene symbols, whatever the organism studied; row order is not kept.

Column: mmc2.xlsx-S6_Kinase_annotation-Gene_Name; mmc2.xlsx-S7_CSPred_prediction-Gene_Name
Genes (393): AAK1 ABL1 ABL2 ACVR1B ACVRL1 ADCK5 AK1 AK3 AK4 AK9 AKT1 AKT2 AKT3 ALK ALPK1 ALPK2 ALPK3 ARAF ATM ATR AURKA AURKB BAZ1B BCKDK BCR BMP2K BMPR2 BMX BRAF BRSK1 BRSK2 BTK BUB1B CAMK1 CAMK1D CAMK2A CAMK2B CAMK2D CAMK2G CAMK4 CAMKK1 CAMKK2 CDC42BPB CDC42BPG CDC7 CDK1 CDK11A CDK11B CDK12 CDK13 CDK14 CDK18 CDK2 CDK4 CDK5 CDK6 CDK7 CDK9 CHEK1 CHEK2 CHKB CHUK CILK1 CKB CKM CKMT1A CKMT2 CLK2 CLK3 CLK4 CMPK2 COASY COQ8A CSF1R CSK CSNK1D CSNK1E CSNK1G2 CSNK2A1 CSNK2A2 DAPK1 DAPK2 DAPK3 DCK DCLK1 DCLK2 DDR1 DDR2 DGKA DGKD DGKQ DGUOK DTYMK DYRK2 DYRK3 DYRK4 EEF2K EGFR EIF2AK1 EIF2AK2 EIF2AK3 EIF2AK4 EPHA1 EPHA2 EPHA8 EPHB1 EPHB2 EPHB3 ERBB2 ERBB3 ERBB4 ERN1 FAM20B FAM20C FES FGFR1 FGFR2 FGFR3 FGFR4 FGR FLT1 FLT3 FLT4 FN3K FN3KRP FRK FYN GAK GALK1 GALK2 GCK GLYCTK GRK2 GRK5 GRK6 GSK3A GSK3B GUK1 HASPIN HCK HIPK1 HIPK2 HK1 HK2 HK3 HKDC1 IGF1R IKBKB ILK INSR IP6K1 IPMK IRAK1 IRAK4 ITK ITPK1 ITPKA ITPKB ITPKC JAK1 JAK2 KALRN KDR KHK KIT LATS1 LATS2 LCK LIMK1 LMTK1 LMTK2 LRRK2 LYN MAP2K1 MAP2K2 MAP2K3 MAP2K4 MAP2K6 MAP2K7 MAP3K1 MAP3K10 MAP3K11 MAP3K13 MAP3K14 MAP3K2 MAP3K20 MAP3K21 MAP3K3 MAP3K5 MAP3K7 MAP3K8 MAP3K9 MAP4K2 MAP4K4 MAPK1 MAPK11 MAPK13 MAPK14 MAPK15 MAPK3 MAPK4 MAPK6 MAPK7 MAPK9 MAPKAPK2 MAPKAPK3 MAPKAPK5 MARK1 MARK2 MARK3 MARK4 MAST1 MAST3 MAST4 MASTL MATK MELK MERTK MET MINK1 MKNK1 MKNK2 MTOR MUSK MVK MYLK MYLK2 MYLK3 MYO3B NADK NADK2 NEK11 NEK3 NEK6 NEK7 NLK NME1 NME2 NME3 NME6 NOL9 NRK NUAK1 OBSCN OXSR1 PAK1 PAK2 PAK4 PAK5 PAK6 PANK1 PANK2 PANK3 PAPSS1 PCK1 PDGFRB PDK1 PDK2 PDK4 PDPK1 PFKFB1 PFKFB2 PFKFB3 PFKL PFKM PFKP PGK1 PHKG2 PI4K2A PI4K2B PI4KA PI4KB PIK3C2A PIK3C2B PIK3C3 PIK3CA PIK3CB PIK3CG PIK3R4 PIKFYVE PIP4K2B PIP4K2C PIP5K1A PIP5K1C PIP5KL1 PKLR PKM PKN1 PKN3 PLK1 PLK2 PNKP PPIP5K1 PPIP5K2 PRKAA1 PRKAA2 PRKACA PRKACB PRKCA PRKCB PRKCD PRKCE PRKCG PRKCH PRKCI PRKCZ PRKD2 PRKD3 PRKDC PRKG1 PRKX PRP4K PRPS1 PTK2B PTK6 RAF1 RIOK2 RIPK1 RIPK2 RIPK3 ROCK1 ROCK2 ROR1 ROR2 ROS1 RPS6KA1 RPS6KA2 RPS6KA3 RPS6KA4 RPS6KA5 RPS6KB2 SEPHS1 SEPHS2 SGK1 SGK2 SGK3 SGMS1 SIK1 SIK2 SIK3 SLK SMG1 SNRK SPEG SPHK1 SRC SRPK1 SRPK2 STK10 STK11 STK17A STK24 STK25 STK26 STK32C STK33 STK35 STK38 STK38L STK39 STK4 STYK1 SYK TAF1 TAOK1 TAOK2 TBK1 TESK2 TK1 TLK1 TLK2 TNK1 TP53RK TRIO TSSK4 TTBK1 TTBK2 TTN TXK TYK2 UCK2 UCKL1 ULK1 ULK2 ULK3 VRK1 VRK2 WEE1 WNK2 WNK3 WNK4 XYLB YES1

Column: mmc2.xlsx-S8_Univariate_Cox-Protein_Name
Genes (63): ATM CAMK2B CAMK2D CDK1 CDK11A CDK11B CDK12 CDK13 CDK9 CILK1 DAPK2 DCK DYRK2 GRK2 GRK5 GSK3A GSK3B HIPK1 ILK LATS1 LATS2 LYN MAP2K1 MAP2K2 MAP2K6 MAP3K1 MAP3K11 MAP3K2 MAPK1 MAPK7 MARK2 MARK3 MARK4 MINK1 NEK3 NEK7 NOL9 OSR1 PAK2 PAK4 PAK6 PI4KA PKM PKN1 PRKACA PRKCA PRKCB PRKCD PRKCE PRKCI PRKD2 PRKD3 PRKG1 RIPK2 RIPK3 ROCK1 RPS6KA3 SRPK1 SRPK2 STK10 STK25 STK38L YES1

Column: mmc2.xlsx-S8_Univariate_Cox-Gene_Name
Genes (77): AKT1 AKT2 AKT3 ATM CAMK2B CAMK2D CDK1 CDK11A CDK11B CDK12 CDK13 CDK9 CILK1 DAPK2 DCK DYRK2 EPHB2 FYN GRK2 GRK5 GSK3A GSK3B HIPK1 ILK LATS1 LATS2 LCK LYN MAP2K1 MAP2K2 MAP2K6 MAP3K1 MAP3K11 MAP3K2 MAPK1 MAPK13 MAPK14 MAPK6 MAPK7 MARK2 MARK3 MARK4 MINK1 NEK3 NEK7 NOL9 OXSR1 PAK2 PAK4 PAK6 PI4KA PKM PKN1 PRKAA1 PRKAA2 PRKACA PRKCA PRKCB PRKCD PRKCE PRKCI PRKD2 PRKD3 PRKG1 PRP4K RIPK2 RIPK3 ROCK1 RPS6KA3 SRC SRPK1 SRPK2 STK10 STK25 STK38 STK38L YES1

Column: mmc2.xlsx-S9_Manual_curation-Gene_Name
Genes (77): AKT2 ATM CDC42BPB CDK1 CDK11A CDK11B CDK12 CDK13 CHEK1 CILK1 DAPK1 DAPK2 DDR1 DYRK2 EPHB2 EPHB3 ERBB3 FES FYN GRK2 GRK5 GSK3A GSK3B HIPK1 ILK INSR LATS2 MAP2K2 MAP2K6 MAP3K1 MAP3K11 MAP3K2 MAP3K21 MAPK1 MAPK13 MAPK14 MAPK4 MAPK7 MAPK9 MARK3 MARK4 MINK1 NOL9 NUAK1 OXSR1 PAK2 PAK4 PAK6 PI4KA PIK3C2B PIK3CA PKM PKN1 PRKAA1 PRKAA2 PRKCA PRKCD PRKCE PRKCI PRKD2 PRKD3 PRKG1 PRP4K RIPK2 RIPK3 ROCK1 RPS6KA3 SMG1 SRPK1 SRPK2 STK10 STK25 STK38 STK38L TAOK1 TYK2 VRK2
